Paper: PMC5443539
Source: Rummagene, which extracts columns of genes from supplementary tables. Genes are given as human symbols even where the study used another organism, and not in the table's order.

Column: pgen.1006657.s002.xlsx-MS-MLPA_probes-Gene
Caption: pseudohypoparathyroidism (MIM 103580), Prader-Willi, Temple (MIM 616222) and Beckwith-Wiedemann syndromes with a custom-made panel (**S2 Table**)  Probes included in the custom-made panel of Methylation Specific Multiplex Ligation Dependent-Probe Amplification (MS-MLPA) to exclude genomic and epigenetic alterations associated with pseudohypoparathyroidism, Prader-Willi, Temple and Beckwith-Wiedemann syndromes.(XLSX)  Click here for additional data file
Genes (8): DLX1 GNAS BRCA2 MAPT KCNQ1 MEST SNRPN BAZ1B
